Paper: PMC10274884 (part 2 of 4)
Gene lists read by software from the paper's tables and supplementary files (Rummagene). Names were converted to human gene symbols, whatever the organism studied; row order is not kept.

Column: media-5.xlsx-NON_vs_MLD-Unnamed_4
Genes (1322): RHOG, ALCAM, CLPB, FLNA, JCHAIN, LIMK1, YKT6, NDRG2, PPT1, DAD1, CHID1, ADD1, RAB4B, GYS1, DSG1, ATP6V1D, MT-ATP6, ENPP6, SYN1, TMX2, NAMPT, MCAT, GPD1L, EIPR1, STIP1, PTCD3, EIF3I, STOM, NDRG4, CLCN7, ATP6V1F, CALU, FLII, UBA6, NUCKS1, IDH3B, CSNK2B, ARPC3, STAT1, SFXN1, ERMP1, OSTF1, UBA3, NDRG3, BNIP3, COASY, NPC2, ZNRD2, PTGDS, RAP1B, STBD1, MESD, CLVS2, PTPA, CAV2, ADAR, ISCA2, SEPTIN10, TJP2, MX1, GLRX5, GMFB, DSC3, PGM2, GNPTG, RTCB, MAP1A, NCKAP1, MYO1C, CFB, RAP1GDS1, SKP1, LHPP, SYNC, ANK2, TRIM28, SRPK2, ARL3, ATAD1, KRT36, NPC1, RCN2, GRB2, BCAT2, ECPAS, MANF, RRBP1, HBB, IVD, HNRNPM, GLRX3, CD44, DDX46, MLC1, TNNI2, MUCL1, NOLC1, SRSF3, XPO1, G3BP1, SAA2, ARL8B, ECI1, ANXA3, SNX1, EHD2, NEDD8, RGS11, COX5B, EPB41, DDX3X, RMDN3, CUL3, U2AF1, TGM3, COPB2, ACTN1, PSMD5, AP3M2, MOG, MYL6, ALYREF, CPNE3, XRCC5, CD82, NOMO2, RAB1A, TOMM34, ACAD9, WBP2, ERP29, HLA-C, RTN1, LMNB2, PALS2, PLCD1, TMED9, GAA, USO1, RAB6A, RRAS, SEPTIN6, ITIH5, PIM1, SEPTIN8, NQO2, OXSR1, HSPB1, RAB7A, FSCN1, UBXN1, TRIM2, SPCS3, BANF1, LARP1, MYH2, SRPRA, HAGH, C6orf58, TPP2, TUFM, LYRM4, RAN, GANAB, C4BPA, TFG, MFN1, MICOS13, RBMX, TNS3, VPS29, AQP1, STAU1, CHP1, DAG1, CSRP3, MPI, FXR1, CDS2, TPH2, CLDN1, GPM6A, ANXA11, CD9, RAB3A, HPRT1, RBM14, STIM1, GRSF1, CCDC6, CNTN2, KTN1, DCLK1, SEPTIN3, PRMT1, PRDX4, VGF, AP3B2, SNRPD1, NOVA2, FIS1, TMOD2, FLNB, GPC1, OTUB1, G6PD, EPDR1, RAB9B, TNPO1, BIN1, PRTN3, CSRP1, UQCRC2, SAR1A, BSCL2, CD99, SDC4, TAPBP, MTX1, CBLN1, RTRAF, STX8, UCHL3, FAF2, PPM1F, C1QB, CPEB3, CMC2, COX5A, PYCR2, MTX2, PLCB1, HDHD3, SAR1B, KIF5C, SAMM50, LCN1, CUL1, PEPD, ATP5PO, THY1, RTCA, LAMP1, GRHPR, NID1, TBCB, COPZ1, UQCRC1, KPLCE, CHDH, ACTB, S100B, AP2A2, NUTF2, STX1B, RAB8B, LAMP5, DCLK2, PON2, FAIM2, FXR2, GSDME, NPM2, DECR1, UQCRH, TLN2, DCTN3, PCBP1, CRIP2, PTGR1, EEA1, GNAI2, PREB, ISOC2, HNRNPR, RCN1, SPAG1, HBG1, LYPD3, EIF3M, CALM3, MYOF, SLIRP, BAG6, ARL2, CKAP4, SRPRB, ZYX, LGI3, RFK, MYH1, SYN3, RHOT2, VTA1, SRSF9, GFAP, GNA13, AP2M1, NACAD, UTRN, AIF1L, PARP1, NOL3, DHRS7, SND1, CRYL1, NIT2, UBE2N, RBM8A, SNRPD3, GGH, PTGR3, HBD, GPHN, LY6D, PDXK, SV2C, PRG4, RAB17, LDHB, UQCRB, GNA11, PYGL, RHOT1, UCN, EMC2, PPIB, NRCAM, L1CAM, HABP4, PABPC1, TAPT1, SNRPD2, CERS2, STRAP, FN1, PACS1, STT3B, SSBP1, LAMB1, GNAI3, SBSN, DAAM2, SIRPA, PAK3, DBNL, GAN, MGST1, GPX1, EMC7, TFAM, TMX4, ERH, AHCY, VAMP1, CNTFR, NPM1, ARF6, ILF3, RAB35, FKBP3, MATR3, PCBP2, CALB2, PLOD3, C1QC, NTM, PLIN3, PFDN6, NUBPL, KIF5A, APOB, MFF, CDSN, G3BP2, COX7B, GDPD3, PPIA, PPP5C, PDK3, SACM1L, KLC1, MTSS2, SRP54, MYH10, BAG3, AIP, UBA5, DPP7, SLC1A4, APOD, UBA1, SRSF4, CYP21A2, MBNL1, STK39, ERP44, KCNA2, STT3A, RIDA, BTAF1, ZG16B, FABP5, FUBP1, PIGS, CRKL, RBM39, GNAZ, SLC44A2, CPEB2, P4HB, LUZP2, NUDT5, RNF40, TTC1, CSDE1, AGRN, SQOR, COPS7A, PSMD7, CRYM, SRSF7, MYH7B, GSTK1, FUS, UQCC2, ISYNA1, ACTN4, DHX9, PHB2, EEF1A1, GALK1, TPP1, TBCC, GSTP1, ARPC4, HARS1, VPS35, TSPO, AHSG, KCMF1, BDH1, NOP58, RAB5A, CCT6A, SCN2A, ATP5PD, NCAN, SOS1, DDX6, PGM3, VAT1, GMPR, FMNL2, FLOT2, CNN1, FLOT1, HDHD2, CADM4, PRDX2, SLC14A1, CD38, COPS5, CYB5B, SNX6, PEA15, LSM3, RUFY3, MMP9, VAT1L, OPA3, MGST3, TPRG1L, AP3M1, CROCC, EHD3, ANXA4, POF1B, HMGB1, MT-CYB, RSU1, ARRB1, PAFAH1B1, RTN4, CLIP2, TPM2, SCP2, ATXN2, UFL1, CADM1, EIF3H, SMTN, ACADM, MTCH1, SLC26A3, SRSF2, SCFD2, STAB1, KPNB1, BCAM, AP1G1, RAB14, DMKN, UPF1, CYCS, NDE1, COPG1, STX7, FCSK, SERPINA3, KHSRP, CAPG, DTNB, VWF, KIF3A, MTPN, SYPL1, SLC25A6, TYRP1, DEFA1, RRAGA, RPN2, PTBP1, MMRN2, SF3B3, TNXB, CTSG, HTRA2, DNAJC19, RAB6D, GNAS, DDX5, SEMG2, EIF3D, NCDN, NIT1, POTEJ, STS, ODR4, GRIK4, VDAC1, GMPR2, CNN3, ADK, ACSL4, DCTN4, SART3, HINT3, FMR1, ACSS3, FBXL2, GFM1, GGT7, REEP2, PTBP2, TMEM35A, CAND1, PLIN1, KRT83, HNRNPC, WFS1, NOP56, TIGAR, NME2, CDC42, CLINT1, MATN2, PGM1, WDR13, CSE1L, HMOX2, RPN1, CD151, CALD1, PPOX, NTPCR, NACA, ERBIN, NCS1, THOP1, TXNRD1, TIMM44, PGS1, LAMA5, EEF1D, EBP, PCBP4, EIF3J, NUCB2, AMBP, CIRBP, TMOD1, DIP2C, BNIP1, CD63, ACBD3, PCCB, MECR, MYH9, UQCRQ, SYN2, PSMD2, SPTA1, BDP1, PIP, TRA2A, APMAP, NEFM, CAPZB, DNM2, PRKAG2, EIF3B, ACSL3, MFN2, MYL9, PSME2, MAP4, PTGES2, ACLY, DCTN2, ILK, BDH2, PEX14, WDR45B, EMC10, LAMA4, ACOT7, ETFA, RAB5B, NSF, ASPNAT, ANXA5, IGF2R, PDE12, EHD1, QKI, SLC30A9, ARF5, PSMD1, TGM1, SET, ECH1, NPTN, STAU2, BRK1, PABPC4, U2AF2, MTDH, PUF60, PIGR, MIF, RAB2A, SYNJ1, ASPH, KANK2, LSAMP, ACAT1, FKBP9, H1-0, ITIH4, IST1, DDX17, CD46, PHF24, GPD2, OSBP, LZTS2, CDS1, WDR77, TWF2, HNRNPL, LMNB1, CNDP2, ARFGEF1, ISOC1, ITPK1, UQCR10, ANXA7, BASP1, FN3K, ENAH, GRIK5, OS9, PRELP, COPS6, MNDA, MCAM, PGAM5, CLCN6, MIEN1, PURA, ARCN1, SNTA1, XRCC6, GSTT1, ERVMER34-1, PRPF19, LAMC1, SPRY4, GPX4, IPO7, TPPP3, TRAP1, KIF1A, VCAN, SPTBN1, LAMB2, CISD1, CRP, TBCD, LIMS1, FNTA, PGAM2, GPM6B, IGLL1, SNAP91, MAPT, BLVRB, AP2B1, ARSB, PSME1, COPS8, DNM1L, PGAM1, RASIP1, APOL2, DMXL2, HGS, MTCL3, CAP1, APEH, AGL, TKT, ETFB, ISCU, THEM6, PRKDC, SEPTIN5, GGT5, PRPS1, ACSL6, UMPS, ARF4, ESYT2, RAB5C, AMPH, GSTM1, HYOU1, BCAP31, AZGP1, REEP1, NBEA, C1S, CLU, STX4, PRKRA, PPM1A, PRDX6, PMVK, RTL8C, COX6C, EMC1, ALDH5A1, CLIC1, GLIPR2, DCTN1, CSPG4, MYO1D, ARL1, ARPC2, POMC, DNPEP, RAB10, XPNPEP1, AIMP1, CPNE6, LYPD5, FMOD, SEC13, LUM, KDSR, KPRP, ALDOC, FKBP2, MOBP, VAPB, TMCO1, AP2A1, CADM3, ATP5ME, PLD3, RACK1, AP1M1, MCU, OGDHL, EMD, CENPU, CLCN3, GPAT3, UBE2M, NEMF, TIMM50, PPIF, F13A1, AMPD2, COTL1, CD81, SFXN3, COPA, MAP6, MACF1, PRDX1, DDOST, TNNC2, PCCA, DLD, SRP68, RALA, HSDL2, GSX1, VAPA, SUMO2, PPP2R1A, PLLP, SYAP1, SV2A, TNNT1, CSN2, ILF2, FDPS, FGF1, ATOX1, SCO1, VDAC2, JAGN1, CMC1, FABP7, SF3B1, ABCD2, MYL1, ADH5, PLCD3, PSMD6, DDAH2, BCAT1, HNMT, PALLD, NONO, MCCC1, FBN1, MCPH1, AP3D1, AIMP2, HACD3, MTCH2, DPP3, ARPC5, GSTZ1, ANLN, KIF5B, NCAM1, UBXN6, DDB1, RHOB, RHOA, SEC62, EIF3E, CD47, RBM3, AHSA1, PSMD4, RAB6B, COA3, ASAH1, VAMP2, PYGM, BPI, GSTM3, LASP1, PODXL, TPD52L1, KIF4A, FAM3C, TECR, CPT1A, EPPK1, LSS, SDHB, PPME1, CPT2, PEBP1, NME1, ATP9A, RDH14, IDH3G, MSH2, ALDOA, VWA1, PDIA3, SFXN5, FSD1L, COPS4, APOE, GNAQ, TFRC, CDK5, ATP6V0A1, TTYH1, EEF1G, VPS45, DHX15, PURG, ACTG1, FLNC, AP1B1, PABPN1, DMAC2L, RHEB, GNAI1, ITM2B, LAMA2, MAP1B, LDHA, EPB42, GNAO1, RAB3C, PADI2, MPC2, HADHB, PPP1CA, TPM4, ANXA2, SNX3, HSPA9, IRGQ, EXOC2, HIBCH, UBE2O, COX7C, OAT, DHCR7, CRYAB, HLA-B, ACOT9, SELENOF, PTMA, VDAC3, TMED7, PSMF1, TIMM13, GDPD1, DUS3L, NFASC, RELCH, SLC44A1, HBE1, LDHD, S100A6, CAB39, HADHA, USP9X, DUT, TBCA, HINT1, MAG, EIF3A, EIF3K, SFPQ, IDH3A, DRG1, STAT3, SERPINA1, EIF3G, FHL1, CNTN1, DDX42, WDR1, TOM1, REEP5, HSD17B10, SEPTIN4, TMED4, NCAM2, FBXO2, ARF3, MBP, DMD, VAC14, ORM1, SRSF6, KRT84, ATP5PF, LRP1, CPNE1, ACOT1, TPM3, DCD, MYH7, FAF1, PDCD6, NCEH1, KIFAP3, NENF, ANXA1, EIF3F, ERO1A, CYRIB, STMN2, ACAA1, VSX2, PPP1CB, OGA, DCXR, TMX3, GGCT, CD59, ANK1, GET3, BCAS1, TPT1, PSMD3, ADRM1, SEPTIN11, VASP, SBDS, VPS51, CLIC4, GLOD4, GNB5, ACBD7, SULT4A1, PSD2, ABCA2, CCS, PPID, APEX1, EIF3L, RALY, ABCF2, RENBP, NT5C, SPRR3, MECP2, RO60, MTX3, SCFD1, BLMH, TPR, COMT, NMT1, TRA2B, TPM1, NAA15, HSDL1, EEF2, AOC3, TMPPE, PRAF2, GSK3B, UCHL1, NDRG1, MXRA7, KLK7, LMNA, NEFH, WIPI2, DYSF, TPD52L2, FERMT3, ASNS, HLA-A, PIGK, HOOK3, LMBRD1, A2ML1, MBOAT7, DHX30, GHITM, MYH11, ELAVL1, PMPCB, HNRNPD, COPE, KIF7, DAO, SNX5, RTN3, GSDMA, LZIC, CBR3, PROCR, HNRNPU, ELOB, LMAN2, PLEC, TRPV2, SDHA, RAB1B, PHGDH, DRC4, FKBP8, WDR37, MT3, C1QA, DDX1, MCCC2, FBXO7, SEMG1, INF2, UBR4, SCG2, STMN1, PDIA4, IMPA1, MPC1, APOA1, HK1, SRC, ELOC, HUWE1, CCAR2, IPO5, CTBP1, ESYT1, MYLK, SNX2, ACSF2, PTMS, HSPB8, MLEC, IGSF8, ALDH2, PREP, AIFM1, RCC2, SEPTIN9, SCRN1, SEPTIN7, MYH14, PIN1, SYT2, ABR, PDIA6, MOGS, STUB1, KYAT3, NCLN, HINT2, RABL3, SRP72, RER1, HBG2, GDAP1, CD14, NUMA1, LMAN1, PHPT1, BTF3, DSC1, CCN6, CAP2, EMC8, OMG, MYO5A, MRS2, LETM1, KCNN3, NFU1, LPP, DNPH1, RGS7, VPS4B, CDC37, GPAA1, RAB3D, TMX1, BZW1, FBLL1, HSPB6, RAB18, TIPRL, PNPO, TXNL1, DCAKD, FAS, TSN, KIF2A, EIF1, SRSF1, RBM4B, PRDX5, ECI2, HACL2, CTSA, HECW1, RAB21, HEBP1, C1QBP, NEFL, PSMD8, QDPR, NFS1, CMBL, PHB1, RHOC, SNX12, DDAH1, JAM3, CZIB, ADD2, MVP, GNL1, NQO1, LIN7C, TOMM20, SYK, ABI1, MT-CO3, GSTO1, PARVA, SLC32A1, HDGF, H2AZ2, GOLM1, ELMO1, CUTA, PALM, PPP1R12A, KRT86, CALR, TWF1, MT-CO2, CRK, SVIP, ATP5MG, MFAP2, TPPP, SYNPO, ACYP2, KLK3, EIF3C, STX12, LAMP2, IPO9, RDH13, COPB1, ASPG, TLN1, DCN, PTGIS, PYGB, C2CD2, AQP4, ABCF3, SIAE, DFFA, CISD2, CNPY2, GOPC, UCHL5, NAGK, NBAS, POTEF, NID2, GPNMB, AP2S1, RPL14, PFDN5, RAC1, FKBP4, SUSD2, NUCB1, TTC17, PRDX3, SUGP2, GSTM2, PCBP3, HNRNPK, ABCE1, WNK2, SYTL4, VPS52, LMOD1, CBR1, PARK7, NCOA5, NUDT3, OPA1, TSFM, APOO, OLA1, ANXA6, COQ9, MAT2B, ACOX1, TNNT3, SAA1, NOVA1, TIMM29, KRT82, MYO5C, ARL6IP5, RALB, MYEF2, SUPT20H, OXA1L, SCD5, EEF1B2, PSPC1, AGK, BST2, CAV1, CADM2, TGM2, PA2G4, MYADM, SACS, PGK1, MLF2, P2RX7, SRP14, GLTP

Column: media-5.xlsx-MLD_vs_MOD-Unnamed_4
Genes (1350): PRRC1, TPM3, ACSF2, ORM1, KLK7, TNNT3, TPM1, MAP1B, TXNL1, SF3B3, GSTT1, GHITM, SYTL4, REEP1, DPP3, GNAS, AMPD2, APOBEC3H, PTBP2, ATP6V1F, ECH1, STUB1, PRPS1, DHCR7, MT-ATP6, FKBP9, UBA1, TGM2, HSPB6, LDHA, SYNC, UMPS, PABPC4, MYL6, DCD, ZG16B, VAC14, TAPT1, NQO2, PRG4, PEX14, CZIB, ACADM, LUZP2, GPC1, DNPH1, IDH3G, CDK18, OPA3, ACSL6, KHSRP, UBR4, RHOT2, SRP68, KYAT3, TRA2B, GMFB, HLA-B, PHB2, BDH2, ACTN1, SF3B1, TPD52L2, ATP5PO, PREB, G3BP1, FCSK, CENPU, PLEC, GLOD4, TTC1, HNRNPC, XRCC6, CLCN3, BCAM, DHX30, CHDH, LAMC1, TMLHE, HARS1, RAB17, SUMO2, AP2M1, MTX3, SRP54, SPTBN1, AGL, ASPH, MVP, FN1, TPPP3, TMOD2, PSMD1, APEX1, ARF6, HMOX2, NAA15, ACAD9, PTGIS, NCDN, PTPA, PCCB, SRSF1, MX1, RAB21, EIF3K, GALK1, KIF1A, FXR1, APOD, ARL2, ANXA7, CDS2, ATP5PD, PGS1, CCT6A, PADI2, STX1B, CBR1, MOBP, DCTN2, FLNC, ECI2, ATOX1, PLCD3, RAN, SPRY4, HNRNPL, TPRG1L, FBN1, RTCA, GALC, LZTS2, DSC1, NFASC, SLC44A1, LCN1, HBG2, CSN2, RTN3, ADD2, SBDS, RUFY3, AQP4, FARP1, CD99, ACAT1, ELMO1, PPP5C, TRIM2, CAP2, ACOT7, VWA1, NOVA2, EIF3F, CTSV, ATP5ME, PEBP1, NMT1, JCHAIN, TUFM, COTL1, SRPRB, UTRN, POF1B, UCN, SCD5, MBOAT7, RTN4, COPZ1, DNAJC19, PSPC1, NACA, EPPK1, ACTB, ACAD8, ANXA11, COASY, UCHL5, LRP1, VBP1, MMAB, OMG, WIPI2, VTA1, HDGF, CSRP1, WNK2, MFN2, TKFC, STIP1, NID2, TRIM28, HSPA9, DCTN1, MYADM, DPM3, CD63, ZYX, RAB18, NID1, PEF1, NOP58, CD38, TKT, CDC37, EEA1, TF, COMT, GRSF1, RAB2A, ANK1, LDHD, SYN3, PTMA, FDPS, ARPC2, TNS3, RBM3, CRKL, SRSF3, REEP5, EBP, DIP2C, RNF40, NEFH, RBX1, RPN1, NENF, PGM3, LAMB1, PCBP3, RMDN3, GOPC, NME2, CLCN6, GSTM3, MUCL1, STBD1, GAA, UQCRH, HDHD2, EIF3H, MGST1, SUGP2, NEMF, COPS7A, LHPP, RAB2B, MATR3, COX7B, CLIC4, COX6C, OPLAH, NDRG2, WDR1, STAU1, TMX4, TPD52L1, STAT1, LAMA2, PRELP, MICOS13, ANXA6, FIS1, DDB1, COX5A, CLIP2, TIMM44, UBA3, RFK, GSTO1, IPO9, HDHD3, GPX4, LDHB, SPTA1, C4BPA, MTCH1, RAB1B, RAB1A, G3BP2, ANXA1, MMP9, DYSF, BTF3, MOG, STX8, TJP2, CD59, SIRPA, AHSA1, SKP1, PIGS, ARSB, AMPH, CUL3, PCCA, DHRS7, IGF2R, SEPTIN7, KIF5A, PTGR3, PARP1, ELOC, COPB1, CBR3, EIF3J, CBLN1, ATXN10, UBE2M, ADK, MYH2, TBCD, FN3K, RIDA, RBM8A, GPNMB, MLC1, PDCD6, GSDME, ERVMER34-1, SNX3, NFS1, NONO, KIF2A, MYH9, OAT, FBXO7, SDHB, RASIP1, OSBP, SEPTIN9, SV2A, ANXA3, PTGES, FAAH, CSPG4, AIFM1, TWF2, STX12, HNRNPK, HINT1, BST2, NAMPT, EMC10, PSD2, HNRNPR, HADHA, PCBP2, CDC42, ECI1, NRCAM, GNA13, ATP5MG, DCLK2, VAPB, ACYP2, HMGB1, MAP4, GSTK1, ACSL3, PHGDH, NOP56, EMC7, HYOU1, NUCB2, PRPF19, RAB3D, ISOC1, NUCB1, DTD1, KCNN3, CUL1, ARRB1, CRYL1, TPH2, EPM2A, HBG1, TECR, NOMO2, BZW1, RAB3C, DUT, PRAF2, ENPP6, RABL3, NEFM, PAK3, SACS, COPS4, BIN1, COPS5, MTCH2, SYPL1, CD82, SRPRA, PSMD3, P2RY12, HIBCH, COPB2, USP9X, TNNC1, RAB23, TNNI2, IPO7, RAB8B, PURG, PMVK, KIF4A, AOC3, MECP2, CSE1L, TAPBP, NACAD, GLTP, SELENOF, MBP, ITM2B, PPOX, MYO5C, CD9, DMKN, ISCU, THY1, TPT1, LSAMP, KLK3, PIN1, CPEB2, DAO, VPS4B, TMX3, CYP21A2, EIF3B, ODR4, AGRN, C1QC, CISD1, CLINT1, VAT1L, MYH1, A2ML1, GDPD3, MAG, CADM1, TMCO1, CYRIB, C1QA, COQ8A, CNPY2, SNRPD1, SQOR, RAP1GDS1, PLPP3, ERP44, OGDHL, ASNS, PACS1, BAG6, RALA, GGT5, UPF1, HSD17B10, COPS8, PRDX5, CMC1, AP2A2, SYK, RAB6B, CD47, FKBP2, WBP2, MT-CO3, BLVRB, DNM1L, RRAGA, SSBP1, PYGM, EEF1G, RBMX, TMOD1, VPS18, BAG3, PPP1R12A, BNIP1, TPM2, KRT85, CKAP4, SLC25A6, ENAH, ABCD2, GDPD1, ETHE1, GPHN, CLDN1, SEC13, HLA-C, UFL1, ACOX1, TBCA, AZGP1, UQCRC1, NDRG4, PABPC1, PPME1, AP1B1, CISD2, CMC2, PPIB, ERO1A, GSK3B, C1QBP, UBA6, ADH5, MATN2, COX7C, FUS, PTGDS, EHD1, G6PD, OGA, DDX42, S100B, RTRAF, RHOA, RGS7, SCG2, SNTA1, FGF1, SAMM50, CDK5, DPP7, CKAP5, MT-CYB, LIN7C, PGAM2, ACTN4, AP1G1, BLMH, PA2G4, CHP1, XIAP, COPS6, C2CD2, TRPV2, FNTA, GNAI1, SYNPO, SAR1A, AP3B2, APMAP, GLRX5, SERPINA3, NCAM1, PSMD8, BDP1, MYEF2, ASPNAT, WFS1, HEBP1, TIMM50, FKBP8, BDH1, EEF1B2, PSMD7, HLA-A, ISOC2, SMTN, VDAC2, GLRX3, EHD3, ITIH4, CAPZB, SUPT20H, HBE1, DDAH1, SNX12, MYH7, GDAP1, VAT1, MESD, LAMA1, NDRG3, MTCL3, MCPH1, MIF, SRPK2, EIF3I, PGK1, GSX1, CPNE1, CYCS, JAGN1, AIMP1, GPM6A, PLD3, RAB5B, PSMD5, SEPTIN4, PEX5L, UQCRC2, CRIP2, TBCC, CPEB3, IDH3B, VAMP1, ARPC5, GSTM1, FLNA, GET3, GGCT, AGK, MTX2, CERS1, MLF2, LAMP1, VDAC1, RAB6D, TMED4, PRDX4, NUDT5, FERMT3, CNTN1, PALLD, SV2B, DMD, VSX2, SLC14A1, RDH14, CHID1, ACBD7, RELCH, DAAM2, LMNB2, IGLL1, BCAP31, DDX46, PYCR2, CALU, CERS2, CCDC6, VWF, MSI2, BCAT1, SLC26A3, FHL1, RHOG, RHEB, EEF2, GFM1, NOVA1, ARCN1, COPE, SBSN, PRKRA, NME1, ACTG1, CCN6, SLIRP, APOL2, P4HB, SET, ESYT1, PTBP1, SEMG2, SEPTIN5, RGS11, CNDP2, EFHD2, KIF5B, TSFM, HNRNPU, FAF1, USO1, LASP1, RCC2, S100A6, DDAH2, APOA1, CTSG, JAM3, TPP1, PDIA6, ERP29, TIMM13, ACSL4, TOMM20, VDAC3, HGS, BTAF1, RBM4B, SAA2, PON2, RAB5A, KIF7, RHOB, ARFGEF1, ALG2, MYH10, DRC4, PPT1, ECPAS, C1S, SMPD1, MAPK8IP3, GNL1, GNPTG, KRT84, KDSR, MYH7B, PTMS, NIT1, AQP1, POTEF, ERBIN, FAS, NSDHL, PPID, BASP1, FLNB, GANAB, TMX1, KLC1, KPRP, FLOT1, CBR4, IST1, CHMP3, STRAP, TMED2, MTSS2, KRT34, EMC8, COQ9, SLC30A9, SEPTIN8, MTX1, VWA8, PPIF, DUS3L, PMPCB, KRT36, TBCB, PYGL, GFAP, APEH, TGM3, TTYH1, PNPO, MPI, EIF3G, FLOT2, PODXL, STOM, KIFAP3, CLVS2, RCN2, TNNT1, MYO9A, ACLY, ARPC4, TFRC, EIF3E, MYO1D, FBXL2, SYN2, MAP6, ACOT9, SVIP, ISCA2, BSCL2, TSPO, STAB1, DECR1, GNAQ, CCAR2, DDX6, KIF3A, SEPTIN11, NQO1, KCNA2, COPA, MECR, CNTN2, ECM1, CRK, ARL8B, GRIA3, ARL1, MCAM, MLEC, HINT2, TMED7, PDIA3, LMAN1, SFXN1, NEDD8, CSDE1, KRT7, RTN1, GRIK5, TPM4, TGM1, LARP1, SPAG1, EHD2, NEFL, QDPR, LYPD3, GSTZ1, SPRR3, VPS11, NPC1, NTM, MRS2, DCN, NUTF2, DCLK1, RAB5C, CADM4, RSU1, PGAM5, DNM2, VPS45, TRAP1, PSME1, CD46, MPC1, SPCS3, VPS29, MYH14, GRHPR, LYPD5, GRB2, MPC2, DNPEP, LMOD1, APOO, SDHA, ISCA1, RCN1, RACK1, AHSG, PPIL1, SYAP1, RO60, PLOD3, ETFB, KIF5C, TOMM34, EMC1, LMNB1, MFF, ACOT1, EXOC3, CFB, TPP2, ALDOC, MCCC2, DMXL2, PCBP1, DDOST, ERMP1, AP2S1, HNRNPD, PTGES2, FAF2, RBM39, SOS1, IVD, PURA, POMC, FAIM2, RER1, CALB2, TMED9, CNN1, PGM1, DHX9, ITIH5, LMBRD1, PLCD1, PFDN6, PLIN3, DDX3X, APOE, STS, POTEJ, SLC1A4, GNAI2, XPNPEP1, UQCRQ, PTGR1, GGT7, RRAGC, DLD, TFG, CALM3, CSRP3, OS9, PLLP, TXNRD1, ICAM1, VASP, UBE2N, SLC44A2, DCXR, TNNC2, UQCRB, STMN2, HUWE1, RHOT1, PPM1F, SERPINA1, SRSF6, SCFD1, CAB39, PYGB, FKBP4, PARK7, SERPINB2, HABP4, C1QB, DDX5, NOL3, SKIC3, ANXA5, HECW1, VGF, LAMC3, TPGS2, RRBP1, SEMG1, MT-CO2, SV2C, EIF3D, SNAP91, RRAS, SEPTIN3, GMPR2, BCAT2, ETFA, MAT2B, SULT4A1, STT3B, NUDT3, UBXN6, TPR, ALYREF, PEA15, RTCB, KRT83, AHCY, UQCC2, CALD1, CLU, NCKAP1, OXSR1, MNDA, MSH2, SFPQ, CPT2, ABR, SLC32A1, ANK2, LMNA, STX4, PRDX1, AMBP, TIPRL, PSMD4, EPB41, MMRN2, PHF24, ABCA2, IMPA1, QKI, SCN2A, APOB, PIP, SYN1, ILF3, GPAT3, NPC2, ACBD3, CRYAB, PSMD2, SPAG9, ARL6IP5, HACD3, PSME2, EIF3L, PLCB1, GYS1, CDS1, SRSF9, EPB42, MCCC1, RAB10, OTUB1, ASAH1, ADD1, MYOF, NCAM2, CAPG, NOLC1, IDH3A, DHX15, AP1S2, H2AZ2, STMN1, SCFD2, SNX6, CLCN7, KRT86, PIGK, RAP2A, FUBP1, SCO1, TRA2A, SRSF2, VPS35, CD109, VPS51, SRP72, SAR1B, NPTN, RPN2, GRIK4, NCEH1, ATP6V1D, LZIC, RDH13, INF2, HACL2, ARPC3, PPP1CB, CYB5B, PSMF1, SNRPD2, SND1, PIM1, CUTA, EIF1, GPX1, TIGAR, STX7, CPNE3, GOLM1, SNX1, HSDL2, MAPT, EPDR1, CNTFR, PEPD, UBE2O, RAB35, TIMM29, MYO5A, SEC62, DDX17, BCAS1, CTSA, LPP, PDIA4, LSM3, ALCAM, FXR2, CNN3, MFAP2, ANLN, NPM2, KPLCE, ABI1, CRYM, RAP1B, ARF3, TMPPE, F13A1, GSTP1, ALDH2, PUF60, RPL14, REEP2, PRKAG2, U2AF1, GGH, CIRBP, DTNB, PRDX3, LIMS1, CCS, LY6D, HNRNPM, CAND1, CROCC, MTDH, ATP5PF, PRMT1, PRTN3, UCHL1, NAGK, P2RX7, MBNL1, VAMP2, BRK1, CDSN, GNAZ, HINT3, SRC, DSG1, ALDH5A1, DMAC2L, MFN1, YKT6, UCHL3, TYRP1, TPPP, SAA1, PLIN1, ATP9A, GNAI3, MAP1A, RENBP, ALDOA, TSN, LMAN2, AIMP2, SFXN5, SEPTIN6, PHPT1, HBB, SCN4B, NT5C, KCMF1, PAFAH1B1, CAP1, MYLK, XPO1, MGST3, EXOC2, GNB5, SON, FBXO2, LGI3, GLIPR2, STAT3, RALY, TTC17, RAB7A, PREP, ILF2, SYT2, NIT2, HK1, HSPB1, MT3, RAB6A, FKBP3, RAB4B, CTBP1, DCTN4, GNAO1, SIAE, MYH11, MXRA7, TWF1, ELOB, LAMA4, HAGH, KRT8, WDR45B, KANK2, HBD, EIF3C, FMNL2, NFU1, SRSF7, NBAS, STAU2, CD81, EEF1D, OLA1, STT3A, SCP2, PALS2, GPM6B, RALB, OXA1L, CLPB, CADM3, CD151, FABP5, ARL3, ELAVL1, SEPTIN10, MYL1, AP1M1, PDK3, TMX2, DDX1, ADAR, IL36G, PRDX2, PPP2R1A, HNMT, AIF1L, ISYNA1, MTPN, MOGS, LAMP2, CPT1A, NCLN, PGM2, ADRM1, PGAM1, PROCR, NCAN, NPM1, LIMK1, EEF1A1, TMEM35A, ANXA2, PALM, RAB14, THEM6, COPG1, HOOK3, HADHB, DEFA1, PIGR, SDC4, SFXN3, EIF3A, ANXA4, RHOC, FAM3C, SUSD2, MYL9, GMPR, KPNB1, BANF1, NCOA5, TOM1, VAPA, ACAA1, PPP1CA, DCTN3, FLII, NUMA1, PRDX6, PSMD6, ARF5, VCAN, DFFA, GSTM2, GSDMA, CADM2, MYO1C, TLN2, CPNE6, EMD, LUM, IPO5, GAN, CAV1, DCAKD, AP3D1, LYRM4, HPRT1, TFAM, LSS, MCU, ACSS3, FSCN1, TNPO1, ABCF2, ATP6V0A1, RBM14, SNX5, CD44, CMBL, RAB3A, ARF4, MCAT, GNA11, H1-0, SYNJ1, OPA1, STK39, FBLL1, DBNL, XRCC5, PFDN5, ESYT2, NSF, CSN3, KTN1, FABP7, UQCR10, HTRA2, CSNK2B, TLN1, GPD1L, SCRN1, CLIC1, ATAD1, FOLH1, COX5B, ACADS, FSD1L, G6PC3, OSTF1, PDXK, MACF1, PHB1, LETM1, HSPB8, PPIA, GGA2, C6orf58, STIM1, PRKDC, PDE12, IRGQ, RAB31, GPD2, L1CAM, LAMA5, COA3, RAB9B, EMC2, PPM1A, HSDL1, WDR77, SACM1L, DPP6, ERH, CALR, RAC1, SRSF4, LAMB2, NBEA, SNRPD3, FMR1, IGSF8, WDR37, AP2A1, AP2B1

Column: media-5.xlsx-MOD_vs_SEV-Unnamed_4
Genes (1316): TF, PABPC1, SYPL1, COTL1, VAMP2, PTGR3, DMAC2L, RAB6B, MTDH, FN3K, KIF1A, ESYT2, VTA1, RRAS, SNRPD2, RDH14, RAB3C, TSFM, CUL1, ALYREF, TPD52L1, C1QB, TMOD2, NUCB2, C1QC, RAB14, HSPB8, AP2M1, CYCS, PTBP2, A2ML1, GNAI3, ARL3, PARP1, ANXA2, CFB, PGAM2, COX5A, RAB2B, ZYX, KIF4A, NT5C, DPP3, GNB5, EIF3K, UCN, HABP4, KIF5C, BDH1, NOL3, LYNX1, LSM3, MCAT, RAB8B, ABCD2, SIAE, ASPH, ADAR, UQCRQ, CADM2, FSD1L, GGT5, TUFM, ILF2, HIBCH, SEMG2, ISYNA1, TMED9, PRDX6, CHDH, TPM4, SFXN1, LAMA1, PRELP, COG1, GAN, LHPP, STOM, ADD1, CD59, MYH1, COPS6, ATP9A, HADHA, EMD, PSME1, NIT2, DNM1L, MAPT, NQO1, VDAC1, TGM2, NPM2, STAU2, OPA1, CPT2, SRP72, GDPD3, AP2B1, EIF3A, SNRPD1, XRCC6, HEBP1, RAB9B, DCLK2, RCN2, RHEB, AZGP1, PPM1A, EXOC2, SNX1, FBN1, TIGAR, ACSS3, MLF2, PSMD7, LDHB, TXNRD1, TRAP1, MYO1D, RAP1GDS1, FARP1, MYH14, MTCH1, VBP1, TRPV2, FCSK, LYPD5, RAB21, ARL1, MYO1C, CDS2, S100A6, ANXA4, APOA1, PFDN6, KRT84, CSRP1, ITM2B, RAB7A, FKBP2, SPTBN1, PHGDH, LAMP2, CD47, CAP2, SYN1, CAB39, TPT1, APOD, SDHA, IST1, MYO9A, TMEM35A, SNX12, DNM2, RCN1, SLC44A1, ACOT9, GRHPR, NRCAM, SYNC, PGAM5, HECW1, ASPNAT, C6orf58, PEA15, MBP, S100B, SAR1B, DAAM2, NSF, MIGA1, NID1, PIGR, MMRN2, UQCC2, MTCL3, THEM6, MTX2, FBLL1, NCOA5, LZTS2, STX1B, FABP7, GPD2, ABCF2, CSN2, ANXA5, SFPQ, RAB5A, CD38, POTEJ, RMDN3, DUT, RHOA, BTF3, CTSV, PEPD, GRSF1, MMP9, MLC1, KHSRP, TLN1, MX1, PGAM1, LAMB2, CADM3, MFN1, PGS1, NPC1, RALY, RHOT1, SLC1A4, STX12, TRIM2, MICOS13, PSD2, HNRNPK, ACAA1, RAB5C, RDH11, HAGH, HMOX2, EIF3C, EMC1, BLMH, LY6D, RHOG, AIMP2, ECI2, QKI, EPB42, RTN1, PA2G4, MYLK, IPO7, PPME1, NCAM1, GSTT1, HUWE1, AHCY, CPEB2, CCS, CAND1, KIF5A, CIRBP, WDR37, PSMD8, SCG2, GFAP, MVP, COX7C, EEF1G, MCPH1, KCNA2, COX7B, MBOAT7, PURA, ALDOA, ARF4, PABPC4, CENPU, HLA-C, ABR, IPO9, ANXA1, ARSB, PDK3, UCHL5, PRAF2, NUCB1, ALDH5A1, MGST1, MECR, PIM1, GLIPR2, ACTN1, DECR1, PPP1R12A, CCAR2, VAMP1, LARP1, CD81, ATP5MG, STBD1, DSG1, COPZ1, PTMA, MYEF2, DUS3L, HBG1, GSTM1, CALU, TTC1, HNRNPR, SEPTIN5, RHOC, DCLK1, AP3B2, STIM1, GNAS, UMPS, MYOF, ANXA3, UBE2N, MT-CO2, SYNE1, MECP2, PTMS, ANXA6, AP2A2, STIP1, HBB, ALG2, WBP2, IGLL1, FXR1, HSPA9, PIP, LUZP2, PSMD1, PLCD3, RAN, ITIH5, WFS1, ARL8B, FUBP1, STT3B, ANK2, VWF, NOVA1, FLNC, ZG16B, DCTN2, NCLN, CALR, CLCN6, CLIC1, MOBP, GSTP1, ITIH4, AMPH, ARPC3, CPNE6, VAPB, UTS2, NEFH, SKIC3, FBXO2, L1CAM, JCHAIN, APMAP, ADK, HSPB6, WDR77, GPM6B, DMKN, AP2A1, GSTM3, DIP2C, COPS7A, ARPC5, LAMA2, CD44, TIMM29, ERH, PPP2R1A, MYO5C, SRC, CD99, IDH3A, ADH5, ATP6V1F, UBE2O, RER1, TPP1, FLNB, ATP5PD, TXNL1, TJP2, SNAP91, RHOB, GSTZ1, CADM1, P2RX7, TKFC, TMCO1, NCKAP1, LIN7C, TIMM44, CD109, VPS45, SNX3, GNAO1, PRPF19, GNAZ, KIF3A, PLIN3, RAB3A, CBLN1, DHX9, ARPC2, CCT6A, ATOX1, OAT, VWA1, NEDD8, PROCR, HLA-B, TIMM50, FN1, SERPINA1, CAPZB, CRYL1, NCEH1, CLU, ATP5ME, GOPC, SON, SND1, SYT2, VDAC3, SFXN5, RTCB, PSPC1, TSN, WNK2, MAP6, IPO5, PEX14, GGH, DHRS7, DDI2, RBM8A, RAB18, HPRT1, ECPAS, USO1, MGST3, NUMA1, CZIB, SFXN3, SNRPD3, XRCC5, RAB6A, TPD52L2, PRDX1, F13A1, PSMD2, MYO5A, BDH2, AMPD2, DCAKD, APOO, PLLP, SQOR, CD151, PREP, GPNMB, SYNPO, BNIP1, TMX1, DDOST, BASP1, MYL6, LIMS1, KIF7, NEFM, APOB, CTSA, MCAM, STMN1, NDRG3, CAV1, ACBD7, GSX1, CNTN2, RAB10, GRIK5, CDC42, LYRM4, FBXO7, RPN2, UBA3, PYCR2, MUCL1, MACF1, SOS1, FGF1, MPC2, ELMO1, RAB17, PRG4, MAP1A, ATAD1, BAG6, SNTA1, COASY, KYAT3, TFAM, ACTB, SIRPA, SLC14A1, P4HB, DSC1, C1QBP, NIT1, ACYP2, ACOX1, RGS11, EPDR1, SVIP, ALDH2, RPN1, SDC4, RTN3, CLDN1, PRDX4, TMX3, KRT83, UTRN, SEMG1, UBE2M, NOP56, GFM1, FAS, CRYAB, LMAN2, TMX4, LMNB2, G6PD, AP2S1, PAFAH1B1, SLC25A6, PURG, CPEB4, ATP6V1D, FBXL2, UCHL1, STX4, ADRM1, BCAM, CMC2, MT-ATP6, APOL2, TBCC, SRSF3, MYH2, SEPTIN9, TKT, ARF6, FDPS, GMPR2, FKBP3, LIMK1, BCAP31, VCAN, XPO1, VAC14, DPP7, COQ8A, COPB1, LMBRD1, SSBP1, HARS1, ARL6IP5, MT3, BSCL2, MYH11, CNN3, APEX1, LDHA, CPNE3, ARF5, TRA2A, MYH9, TTYH1, MYH10, DCTN1, PALM, SYK, TFG, RALA, HINT3, SLC44A2, PRKDC, CUTA, GDAP1, CADM4, CAPG, MYADM, ACSL3, RBMX, RAP1B, U2AF1, SEC13, HACD3, OMG, WDR1, GMFB, UQCRC1, CRYM, EIF3G, LSS, EIF3F, SRSF6, COPS4, FMNL2, VPS11, KDSR, XIAP, SAA1, STK39, KLK3, EIF1, ODR4, PTGES, CALB2, RASIP1, TMOD1, HINT2, KRT36, RSU1, GNA11, MSH2, C4BPA, ATP5PO, SPAG1, HINT1, SCFD1, MYL1, PGM2, CDC37, NME1, CKAP4, SPCS3, GSDMA, CDK5, GET3, EIF3I, PGK1, TAPBP, IGSF8, AIMP1, ENPP6, SAMM50, TWF2, VPS4B, SF3B1, NACAD, PSMF1, ATP5PF, G3BP1, TGM3, HNMT, CHID1, SAR1A, OGDHL, TOM1, ABCA2, SCRN1, RRAGA, STX7, EMC7, HBD, RENBP, PSMD3, DTNB, GLRX5, MFAP2, CYB5B, ACTG1, RABL3, BCAT2, NAGK, RBM4B, CTBP1, C1QA, MCCC2, MYH7, NEMF, HSPB1, ENAH, ELAVL1, SUMO2, LRP1, PADI2, KTN1, BST2, CSNK2B, SMTN, CRIP2, SERPINA3, ERP29, NEFL, H1-0, GRIK4, PHB1, IVD, PEBP1, ADD2, PTPA, UBR4, SLIRP, SLC32A1, AGL, HSDL1, ETFB, GGCT, COX6C, CMC1, IMPA1, CCDC6, OTUB1, GGT7, CRK, GHITM, SNX6, IDH3B, SPRY4, RELCH, SEPTIN6, CSRP3, OPTN, ISOC2, IRGQ, TPPP3, VPS29, ACLY, BTAF1, DDX3X, KCNN3, STT3A, NOMO2, COPS5, COPB2, GPX1, BRK1, CSN3, PYGM, SACS, COQ9, PPM1F, EEF2, GYS1, SUSD2, CD46, TAPT1, TPM1, TPP2, NFS1, PPIA, CALD1, PGM1, HADHB, SYNJ1, SAA2, KIF2A, AIF1L, LYPD3, SYTL4, DCTN3, NAMPT, FLOT2, MAT2B, HYOU1, UBXN6, EEF1D, TMED2, PPIB, VASP, HSD17B10, STAB1, NSDHL, RAB4B, MAG, DCXR, TRIM28, RAB1B, VPS18, GSK3B, KRT34, PARK7, ANK1, ACAT1, PODXL, HACL2, G3BP2, VAT1, GPC1, KLK7, RGS7, MYH7B, DAO, AP1G1, DNPH1, PMVK, SV2A, JAGN1, RDH13, CLIP2, UPF1, KIF5B, HK1, LGI3, C1S, CISD2, ICAM1, FHL1, VPS35, DLD, GLRX3, NCAN, UQCRB, KRT7, NACA, EEF1A1, TMED7, SDHB, MTX3, DDX46, TBCD, UCHL3, ATP6V0A1, MBNL1, TRA2B, POMC, PRDX3, TPPP, SYN3, ESYT1, DDX42, KRT8, ELOB, CHMP3, PYGB, NPM1, NTM, GPHN, SRSF2, AOC3, FUS, FERMT3, EMC10, AHSG, FLII, GSTM2, NMT1, GSTO1, PTGES2, TOMM20, ERP44, DHX30, NBAS, HNRNPM, PPID, TNS3, CLPB, HBE1, MTPN, TSPO, PSMD4, MCCC1, LDHD, HOOK3, PSME2, DNAJC19, DHCR7, KIFAP3, HBG2, PPP1CB, CDS1, SV2C, HDHD2, RBX1, HNRNPL, PACS1, ISCA2, LAMC1, ANLN, PEF1, SF3B3, PRMT1, FKBP4, UFL1, MFN2, DFFA, KRT86, MRS2, PHF24, SRSF4, DMD, PRPS1, ALCAM, GNA13, TFRC, NUTF2, WIPI2, LZIC, RAC1, DDX1, TPM2, TNNC2, RRAGC, SUGP2, TOMM34, CAP1, CLCN3, DDAH2, PEX5L, PNPO, GSTK1, C2CD2, RUFY3, ISOC1, CERS2, FKBP9, UBA1, GNAI1, GLTP, CNTFR, DCD, HNRNPU, ISCU, SCN4B, ACSF2, EPM2A, SEPTIN7, SPTA1, RAB31, SELENOF, RAB1A, FABP5, GSDME, GMPR, PDXK, MMAB, XPNPEP1, EHD3, SMPD1, PCBP3, LETM1, PDIA3, ALDOC, CDSN, NONO, ARL2, PALS2, LAMB1, HSDL2, VAPA, SKP1, CSPG4, CTSG, ACBD3, VPS51, COPS8, SRSF7, GPAT3, MTX1, EIF3H, MTCH2, SRP54, EEF1B2, PYGL, SRSF9, MFGE8, FLOT1, APOE, PCCA, PSMD5, STS, USP9X, LMNB1, DEFA1, CISD1, COPG1, VWA8, FOLH1, UQCRC2, ETFA, PDIA4, ACAD9, MATN2, PFDN5, ACADM, RAB3D, ARCN1, SBDS, INF2, SLC30A9, MESD, GLOD4, NDRG4, SYAP1, EFHD2, CUL3, TPM3, TNPO1, OSBP, TPH2, PHPT1, RAB5B, ANXA7, G6PC3, SBSN, NAA15, POF1B, ACSL6, NFASC, CBR3, OXSR1, AGRN, CNDP2, PCBP2, HDHD3, CYRIB, PRKRA, SRSF1, NQO2, MT-CO3, OS9, EMC8, GNAQ, HLA-A, THY1, RAB6D, LAMA4, BCAS1, BAG3, LUM, NID2, NOVA2, ARPC4, MT-CYB, FAF2, ACAD8, PMPCB, RIDA, DDB1, STAT1, ECM1, SUPT20H, FLNA, UQCR10, STX8, PAK3, PLPP3, DDAH1, ABI1, DDX17, COPE, NOLC1, CLIC4, SRPK2, BLVRB, LAMC3, ACTN4, CALM3, SEPTIN11, STUB1, RPL14, PREB, GANAB, COX5B, ASAH1, MNDA, EXOC3, ACSL4, TWF1, MPI, ANXA11, REEP5, DRC4, CLINT1, GNL1, TMX2, EIF3D, VAT1L, REEP2, ERMP1, OGA, PTGDS, DPP6, HDGF, CMBL, PIGK, CRKL, FIS1, UQCRH, CD9, QDPR, PPP5C, CSDE1, HTRA2, HNRNPC, SCP2, VGF, EIF3J, GNAI2, EIF3E, TTC17, TBCB, SEPTIN3, SCO1, GDPD1, RBM14, PCBP1, HNRNPD, SEPTIN4, SPRR3, SACM1L, PGM3, ACOT7, GALC, PHB2, KANK2, PCCB, TIMM13, VDAC2, IDH3G, SRPRB, RAB35, ERBIN, WDR45B, COMT, MOGS, MCU, UBA6, AIFM1, ARRB1, CBR4, TMLHE, ECH1, GGA2, LAMP1, TPR, MATR3, KPRP, GRB2, BIN1, TNNT1, OPA3, DHX15, CSE1L, TYRP1, JAM3, FNTA, RHOT2, PPT1, NME2, PLIN1, AP1M1, MIF, SULT4A1, DCTN4, ELOC, SCN2A, COA3, LMNA, TMED4, NCAM2, CPT1A, SLC26A3, PLEC, HGS, ACOT1, PLCB1, FAIM2, EEA1, FXR2, PDCD6, ARF3, TIPRL, PALLD, NPTN, EPB41, RNF40, STRAP, GPD1L, CBR1, RO60, VSX2, KPLCE, STAU1, OLA1, FMR1, EMC2, COPA, CCN6, CLVS2, CD63, RACK1, FAM3C, AP1B1, RTRAF, CYP21A2, PDIA6, EXOG, SCD5, MLEC, PON2, MXRA7, DBNL, MTSS2, RRP12, NOP58, ECI1, PTGIS, CDK18, AP1S2, TNNI2, EPPK1, SEPTIN8, H2AZ2, FKBP8, LSAMP, PLD3, NCDN, CPNE1, P2RY12, AQP4, GPM6A, NFU1, DYSF, AQP1, RFK, ILF3, AP3D1, HMGB1, SET, ARFGEF1, LASP1, ASNS, DCN, PRKAG2, RRBP1, PPOX, ERO1A, PPIF, NPC2, PLCD1, EHD1, PPP1CA, DMXL2, KPNB1, NENF, NUDT5, DDX5, BANF1, PSMD6, GPX4, BCAT1, PDE12, MFF, TNNT3, CNTN1, AMBP, NUDT3, SRPRA, NDRG2, PIN1, TBCA, DNPEP, PTGR1, MPC1, LCN1, ORM1, REEP1, BDP1, BZW1, RBM3, CD82, PIGS, SYN2, TECR, PPIL1, SCFD2, CPEB3, AHSA1, IGF2R, GOLM1, SRP68, KLC1, ETHE1, MAP1B, SNX5, POTEF, NBEA, FSCN1, OSTF1, TGM1, RTN4, ERVMER34-1, RTCA, MOG, EIF3B, CLCN7, RAB2A, CHP1, SEPTIN10, DDX6, MAP4, GALK1, LMAN1, YKT6, PRDX2, CROCC, TLN2, APEH, EIF3L, LAMA5, CNPY2, EHD2, PRDX5
